Paper: PMC8746916
Source: Rummagene, which extracts columns of genes from supplementary tables. Genes are given as human symbols even where the study used another organism, and not in the table's order.

Column: hrp-30-59.nxml--Protein_designation
Caption: have been examined in over 34 cytokine studies,2 26 C-reactive protein (CRP) studies,24 and **1**  Commonly Studied Cytokines, Vascular Markers, and Related Measures of Inflammation in PsychosisCRPFLT1IFNγIL-1βIL-6IL-8IL-10IL-18TNFαTNFβVEGFAVEGFD
Genes (7): CRP FLT1 IL10 IL18 IL6 VEGFA VEGFD

Column: hrp-30-59-s002.xlsx-Supplemental_Table_1-Unnamed_1
Caption: SUPPLEMENTARY MATERIAL
Genes (11): CRP CXCL8 IFNG IL10 IL1B IL2RA IL4 IL6 LTA TNF VEGFA
